Paper: PMC9706884
Source: Rummagene, which extracts columns of genes from supplementary tables. Genes are given as human symbols even where the study used another organism, and not in the table's order.

Column: 13073_2022_1137_MOESM12_ESM.xlsx-COVID19_CellPhoneDB_Simple_Int-Unnamed_1
Caption: and HDs, suggesting changes in the interaction of the corresponding immune cells (Additional file **12**)  Additional file 12: Table S7. List of ligand-receptor pairs with different expression in COVID-19
Genes (46): NCR3 TNF PPBP TNFRSF13C CD160 TNFRSF17 CXCL8 HLA-F CLEC2B SIRPA HLA-E LTBR TNFRSF13B CD74 CD2 CD99 PLXNC1 ADORA2A HLA-A SELP ICAM1 CTLA4 CCL5 TNFSF13 PECAM1 TNFRSF10B CD52 CD47 CD55 LILRA4 LTA PTPRC LGALS9 CCL3 CXCL2 LAIR1 PF4 TGFB1 TNFRSF10A TNFSF12 CD1D CD28 SELL CD48 SEMA4A HLA-B

Column: 13073_2022_1137_MOESM12_ESM.xlsx-COVID19_CellPhoneDB_Simple_Int-Unnamed_2
Genes (46): CD86 KLRC1 TNFRSF1B CXCR2 MRC1 PILRA CXCR3 LILRB2 ADGRE5 TNFSF13B HAVCR2 ENTPD1 KLRF1 SPN CD244 ITGAL CD58 DPP4 BST2 SELPLG SEMA7A TNFRSF1A SIGLEC10 KIR3DL1 CD22 LTB TGFBR3 CD38 TNFRSF17 CCR1 KLRK1 TNFSF13 CD34 PLXND1 CCR4 LILRB1 TNFRSF14 TNFRSF12A CD47 KLRC2 KIR3DL2 TNFSF10 LILRB4 BAG6 SIRPG APP

Column: 13073_2022_1137_MOESM3_ESM.xlsx-Primers_Pyro_and_RT-qPCR-Table_S3_Primer_sequences
Caption: for the PCR were designed with PyroMark Assay Design 2.0 software (Qiagen) (Additional file **3**)  Additional file 3: Table S3. Primer sequences
Genes (14): CD226 IRF8 IL1R1 NFKBIZ HIF1A IL10 CD44 CD83 STAT1 FOXO3 OAS1 RUNX3 JUN IFI27
